Source: Rummagene, which extracts columns of genes from supplementary tables. Genes are given as human symbols even where the study used another organism, and not in the table's order.

Genes (5): BTN1A1 SLC22A7 LTA BLOC1S3 POMT1
Column: PC2018-2654572.nxml--Therapeutic_modality
Caption: patients (80%) followed by the RP patients (78%) and finally RT patients (60%) [14] (**Table 6**)  Overall mortality-free survival and overall survival by therapeutic modality, adapted from Löppenberg et al. (2016) [14]TPNLTNLT + ADTLTLT + ADTRPBTRT

Paper: PMC5884019
